Source: Rummagene, which extracts columns of genes from supplementary tables. Genes are given as human symbols even where the study used another organism, and not in the table's order.

Genes (10): IL15 CXCL10 IL2 MICB ULBP1 RAET1E IL4 IL10 MICA ULBP2
Column: cancers-16-02798.nxml-Table_3-Cytokine

Genes (11): IL10 YES1 IL2 IL15 RAET1E ULBP2 MICB MICA ULBP1 IL4 CXCL10
Column: cancers-16-02798.nxml-Table_4-Cytokines

Paper: PMC11352724
